Gene lists read by software from the paper's tables and supplementary files (Rummagene). Names were converted to human gene symbols, whatever the organism studied; row order is not kept.

Genes (7): JUN, HR, GPX4, SMAD3, IL6, ATF3, NR3C2
Column: ehpm-29-030.nxml-Table_2-Gene

Paper: PMC11157247
